Paper: PMC9314400 (part 12 of 19)
Source: Rummagene, which extracts columns of genes from supplementary tables. Genes are given as human symbols even where the study used another organism, and not in the table's order.

Column: 41467_2022_31950_MOESM15_ESM.xlsx-CCSMC_non-DM_DEGs-Unnamed_0
Caption: in CCSMC between normal male and ED patients according to the DEGs (Supplementary Data **12**)  Supplementary Dataset 12
Genes (512): A2M, ACAA2, ACADVL, ACAN, ACAT1, ACTA2, ACTB, ACTC1, ACTG2, ACTN1, ADAMTS1, ADCY5, ADH5, ADIRF, AFF1, AHNAK, ALDH2, ALDOA, ALKAL2, ANGPT1, ANGPT2, ANKRD35, ANO1, ANTXR2, ANXA1, AOC3, APEH, APOC1, APOD, APOE, ATF3, ATP5F1B, ATP5F1C, ATP5MC3, ATP5MK, ATP5PB, ATP5PF, ATP6AP2, B2M, B3GALNT2, B4GAT1, BCAM, BCL6, BEX4, BOC, BORCS7, BSG, BST2, BTG2, C11orf96, C12orf57, C12orf75, C14orf132, C1QTNF2, C1orf54, CA3, CABIN1, CAMK2G, CAMK2N1, CAPG, CAPS, CASQ2, CAT, CAVIN2, CCDC3, CCDC71L, CCDC80, CCL19, CCN1, CCN2, CCN5, CCND1, CCZ1, CD151, CD63, CD81, CDK2AP2, CDK6, CDKN1A, CEBPB, CEBPD, CES1, CETN2, CFH, CFL2, CHCHD10, CHMP5, CHRDL2, CITED2, CKB, CKMT2, CLIC5, CLSTN2, CLU, CNN1, CNN3, COL18A1, COL1A1, COL4A1, COL4A2, COL6A2, COL8A1, COMP, COPS8, CORO1B, COX5A, COX6B1, COX7B, CPE, CPED1, CPM, CPNE3, CPQ, CPXM2, CRELD1, CRIM1, CRYAB, CSDC2, CSGALNACT1, CSRP1, CTDSPL, CTSL, CTXN1, CYBA, CYBRD1, CYCS, CYFIP2, CYP1B1, DCN, DDIT4, DENND2B, DEPP1, DES, DHRS7, DICER1, DLX5, DMPK, DNAJA1, DNAJB9, DOK5, DPP7, DPT, DPYSL2, DSTN, DUSP1, DYM, ECH1, EDIL3, EDNRA, EEF1B2, EEF1D, EFR3A, EGR1, EIF3B, EIF3G, EIF4H, ELP5, EMILIN1, EMP2, EMP3, ENDOD1, EPHA3, EPS8, FAM114A1, FAM234A, FAU, FBL, FBLIM1, FBLN7, FBXW5, FDFT1, FEZ1, FGF10, FGF7, FHL5, FILIP1, FILIP1L, FKBP4, FKBP5, FLNA, FLNC, FMOD, FOS, FRZB, FST, FSTL1, FUS, FZD3, FZD7, GADD45A, GADD45G, GAPDH, GAS1, GATD3, GGT5, GIGYF2, GLS, GLUL, GNA11, GOLGA8A, GOLGA8B, GPBP1L1, GPI, GPX3, GSTM5, GSTP1, GUCY1A1, H4C3, HACD1, HADHB, HAND2, HLA-A, HLA-B, HLA-C, HLA-DRA, HNRNPDL, HP1BP3, HSD17B12, HSPA1B, HSPA5, HSPA8, HSPB1, HSPB6, HSPB8, HSPG2, ID1, ID2, ID3, ID4, IDH2, IDS, IER5L, IFI16, IFITM2, IGF1, IGFBP2, IGFBP3, IGFBP5, IGFBP6, IGFBP7, IL1R1, ILK, INAFM1, INMT, ITGA1, ITGA8, ITGB1, ITIH5, ITM2B, ITM2C, JAM3, JUN, JUNB, JUND, KCNA5, KCNAB1, KCNMB1, KLF2, KLF9, LAP3, LAPTM4A, LDB3, LDOC1, LGALS3, LIMS1, LRRC17, LTBP4, LUM, LY6E, LYPLAL1, MAGED2, MAOB, MAP1B, MARVELD1, MCAM, MCL1, MDH1, MDK, MFAP5, MFF, MFGE8, MGLL, MGP, MINDY2, MMP24OS, MPC2, MPDZ, MRAP2, MRPL23, MRPS16, MRPS6, MSRB3, MT1E, MT1M, MT1X, MT2A, MXRA7, MYEF2, MYH10, MYL11, MYL9, MYLK, MYOC, MZT2A, NACA, NAP1L1, NCAM1, NCOA1, NCOA6, NDUFA6, NDUFB3, NDUFB9, NDUFV2, NEXN, NFIL3, NFKBIA, NHERF2, NME4, NOL3, NOP53, NOTCH3, NPDC1, NPM1, NPTN, NR1D1, NR1H2, NR2F2, NR4A1, NRP1, NSMF, NTRK2, ODC1, OLFML3, OSR2, P2RX1, PALLD, PBXIP1, PCBD1, PCP4, PDE5A, PDK4, PDLIM3, PDLIM7, PFDN5, PFN1, PGAM1, PGAM2, PGF, PGM1, PGM5, PHF5A, PHYH, PI15, PITX1, PKIG, PKM, PLA2G2A, PLA2G2C, PLN, PLOD1, PLPP1, PLPP3, PNCK, PNRC1, PPDPF, PPDPFL, PPP1R12B, PPP1R14A, PPP1R1A, PPP3CB, PRKCB, PRMT1, PRRX1, PRRX2, PRSS23, PSAP, PTEN, PTGDS, PTGIS, PTGR1, PTN, PTP4A3, PYCARD, PYGB, QKI, RAB34, RAB4A, RACK1, RAD23A, RAMP1, RARRES2, RASD1, RASGRP2, RASL12, RBPMS2, RCAN2, RERGL, RGS2, RGS5, RHEB, RHOB, RNPC3, RPSA, RRAD, RRAGA, RSL1D1, RTL8C, RTN1, S100A10, S100A11, S100A13, S100A4, S100A6, SCARA3, SCOC, SDHC, SELENBP1, SERPINF1, SESN3, SF1, SH3BGRL, SIRAL2, SIVA1, SLC12A2, SLC25A4, SLC25A5, SLC7A2, SLIT3, SLITRK4, SLMAP, SMOC1, SMOC2, SMTN, SNCG, SOCS3, SORBS2, SOST, SPARCL1, SPATS2L, SPON2, SPTBN1, SQSTM1, SRRM2, SRSF3, SRSF8, STEAP4, SUPT16H, SYNE2, SYNM, SYPL1, TAGLN, TAGLN2, TBX2, TCEAL4, TCF7L1, TGFBI, TGM2, TIMMDC1, TIPARP, TJP2, TM4SF1, TMEM106C, TMEM123, TMEM176A, TMEM176B, TMEM181, TMEM35A, TMSB4X, TNC, TNFAIP8, TNFSF12, TNRC6A, TOB1, TOMM7, TPGS1, TPM1, TPM2, TPPP3, TPT1, TRDN, TSC22D1, TSC22D3, TSPAN18, TSPAN3, TSPAN4, TTC3, TUBA1A, TXNIP, UACA, UAP1, UBA52, UBC, UBE2V2, UBXN1, UQCR10, UQCRC1, UQCRC2, UTRN, UXT, VASN, VDAC3, VWA1, WASHC3, WFDC1, WSB1, YPEL3, ZBTB16, ZC3H13, ZEB2, ZFHX4, ZFP36, ZFP36L1

Column: 41467_2022_31950_MOESM15_ESM.xlsx-CCSMC_DMED_DEGs-Unnamed_0
Caption: in CCSMC between normal male and ED patients according to the DEGs (Supplementary Data **12**)  Supplementary Dataset 12
Genes (902): A2M, ABCC9, ABRA, ACAA2, ACADVL, ACAP2, ACAT1, ACO2, ACOT2, ACSL3, ACTA2, ACTB, ACTC1, ACTG2, ACTN1, ACVRL1, ADAMTS1, ADGRA2, ADH5, ADISSP, ADRA2C, AEBP1, AHNAK, AK3, AK6, ALDH1A1, ALDH1B1, ALDH2, ALDOA, ANGPT1, ANGPT2, ANGPTL1, ANGPTL2, ANGPTL4, ANKRD11, ANKRD65, ANKRD9, ANO1, ANTXR2, ANXA1, ANXA11, ANXA4, ANXA5, AP2M1, AP3S1, APOC1, APOD, APOE, APOL6, APP, AQP1, AR, ARF1, ARGLU1, ARHGAP10, ARHGAP20, ARID5A, ARL2BP, ARLN, ARMC8, ASAH1, ASB2, ATF3, ATF4, ATF7IP, ATP1B3, ATP2A2, ATP5F1B, ATP5F1C, ATP5F1E, ATP5MC3, ATP5ME, ATP5PB, ATP5PF, ATP6V1E1, ATPAF1, AURKAIP1, AVPI1, B2M, B3GALNT2, B4GALT1, BAG1, BAG2, BAIAP2, BCAS2, BCAS4, BCL6, BPNT2, BPTF, BRD2, BRI3, BSG, BTC, BTG2, C11orf24, C11orf58, C11orf96, C12orf57, C14orf180, C1QTNF1, C1R, C1S, CA3, CALCOCO1, CALM1, CALM2, CALM3, CALU, CAMK2G, CAMK2N1, CAMTA1, CAP1, CAP2, CAPG, CAPN2, CAPZA2, CAPZB, CASQ2, CAST, CAV2, CAVIN2, CCDC107, CCDC3, CCDC69, CCDC71L, CCDC80, CCDC85B, CCN1, CCN2, CCN5, CCND1, CCND2, CD151, CD59, CD81, CD9, CDC37L1, CDC42, CDC42EP3, CDIPT, CDKN1A, CEBPB, CEBPD, CELF2, CES1, CFAP410, CFD, CFL2, CHCHD10, CHCHD3, CHD3, CHD4, CHLSN, CHMP1B, CHMP2B, CHMP4A, CHRDL1, CIB2, CITED2, CKB, CKMT2, CLEC3B, CLIC4, CLIC5, CLSTN2, CLU, CNBP, CNIH1, CNN1, CNST, COL14A1, COL18A1, COL1A1, COL1A2, COL21A1, COL3A1, COL4A1, COL5A2, COL6A1, COL6A3, COMMD6, COMP, COMT, COPS8, COX14, COX4I1, COX5A, COX6C, COX7B, CPE, CPM, CPXM2, CREBBP, CRELD1, CREM, CRIP1, CRIP2, CRISPLD2, CRTAP, CRYAB, CSDC2, CSGALNACT1, CSNK1A1, CSNK2B, CSPG4, CSRNP1, CSRP1, CSTB, CTSA, CTSB, CTXN1, CX3CL1, CYB5R3, CYBA, CYBRD1, CYC1, CYCS, CYS1, CYSTM1, DAAM1, DACT3, DAPK3, DARS1, DBI, DCN, DCTN2, DCTN6, DDIT4, DENND2B, DEPP1, DES, DEXI, DKK3, DLX5, DLX6, DMPK, DMTN, DNAJB4, DOK5, DPT, DPYSL3, DSTN, DUSP1, DUSP3, DYNLL1, DYNLRB1, DYNLT1, DZIP1, EBF1, ECH1, EDNRA, EEA1, EEF1B2, EEF1D, EGR1, EHBP1L1, EID1, EIF1, EIF2AK2, EIF3B, EIF4B, EIF4H, ELK3, ELOC, EMC3, EMD, EMP2, EMP3, EPAS1, EPB41L2, EPHA3, EPHX1, ERAP2, ERH, ESAM, ESRRA, ESYT1, ESYT2, ETFB, EVA1C, EWSR1, EZR, FAM114A1, FAM13A, FAM234A, FAM32A, FAU, FBL, FBLN1, FBLN7, FBN1, FBXO32, FBXW5, FGF7, FGL2, FHL1, FHL2, FILIP1, FILIP1L, FLNA, FLNB, FLNC, FMOD, FN1, FOS, FOSB, FOXF1, FOXF2, FRZB, FST, FTL, FXYD6, FYTTD1, FZD3, GABARAP, GABARAPL1, GADD45B, GAPDH, GEM, GGT5, GHITM, GLIPR2, GLUL, GNA11, GNG11, GNG12, GNG5, GNG7, GOLGA8B, GOLIM4, GPD1L, GPI, GPNMB, GPR155, GPX3, GRN, GSN, GYG1, H2AZ2, H4C3, HACD1, HACD3, HADHB, HAGH, HBA2, HBB, HES4, HGF, HIF3A, HLA-A, HLA-B, HLA-C, HLA-E, HLTF, HNRNPA0, HNRNPD, HP1BP3, HRAS, HS1BP3, HSD17B6, HSF1, HSP90AB1, HSP90B1, HSPA1A, HSPA1B, HSPA8, HSPB1, HSPB3, HSPB6, HSPB7, HSPB8, HSPG2, IAH1, ID2, ID3, ID4, IDH2, IDH3A, IER2, IER3, IER5, IER5L, IFI16, IFI27L2, IFITM2, IFITM3, IGF1, IGFBP3, IGFBP4, IGFBP5, IGFBP6, IGFBP7, IL1R1, IL32, ILK, INAFM1, INTS6, IPO9, IRS2, ISCU, ISG15, ISL1, ITGB1BP1, ITGB5, ITM2C, ITPK1, JAG1, JAK1, JAM3, JUN, JUNB, JUND, KANK2, KAT6B, KCNA5, KCNAB1, KCND3, KCNH2, KCNMA1, KCNMB1, KCTD12, KDM5A, KIF5B, KLF2, KLF4, KLF6, KLF9, KMT2A, KNOP1, LAMA5, LAPTM4A, LBH, LBR, LDB3, LIMS1, LIMS2, LMAN1, LMNA, LRP1, LRP10, LRRC2, LRRFIP1, LSP1, LTBP1, LTBP2, LTBP3, LTBP4, LUM, LY6E, LZTS2, MAF, MAF1, MAFB, MAFF, MAGED2, MALSU1, MAML2, MANBAL, MAOB, MAP1A, MAP1B, MAP1LC3A, MAP1LC3B, MAP7D1, MAP7D3, MAPRE1, MARCKS, MARVELD1, MAT2A, MCAM, MCL1, MDH1, MDH2, MDK, METRNL, MFAP5, MFF, MFGE8, MGLL, MGP, MGST2, MICOS10, MIF, MLF2, MMP2, MORF4L2, MPC1, MPC2, MRC2, MRFAP1, MRGPRF, MRPL20, MSN, MT1X, MTCH1, MXI1, MYCBP2, MYH9, MYL11, MYL12A, MYL6, MYL6B, MYL9, MYLK, MYOC, MYOM2, MYOZ1, NAA38, NACA, NAMPT, NAP1L1, NAPA, NCAM1, NCOA1, NCOR1, NCS1, NDN, NDRG2, NDUFA13, NDUFA5, NDUFA6, NDUFA7, NDUFA8, NDUFAB1, NDUFAF3, NDUFB1, NDUFB10, NDUFB8, NDUFB9, NDUFS2, NDUFV2, NEK6, NET1, NEURL1B, NEXN, NFIA, NFIB, NFIC, NFIX, NFKBIA, NFKBIZ, NINJ1, NME4, NNMT, NOTCH2, NOTCH3, NPDC1, NPNT, NPTN, NR1H2, NR2F2, NR3C1, NR4A1, NR4A2, NR4A3, NRP1, NRP2, NSA2, NSMCE4A, NSMF, NTNG1, NTRK2, NXN, OAT, ODC1, OLFML2B, OSR1, OSR2, OSTN, P2RX1, P4HA3, PALLD, PARP1, PBXIP1, PCBD1, PCBP2, PCOLCE, PCP4, PDGFRB, PDHA1, PDHB, PDK2, PDK4, PDLIM1, PDLIM3, PDLIM4, PDLIM5, PDLIM7, PEBP4, PELI2, PER1, PERP, PFDN5, PFN1, PGAM1, PGK1, PGM1, PGM2L1, PGM5, PHACTR2, PHF14, PHF3, PHF5A, PHGDH, PHIP, PHLDA1, PHLDA3, PHYH, PIGP, PIGT, PIP4P2, PKIG, PKM, PLAAT3, PLAC9, PLAU, PLEKHO1, PLN, PLPP1, PLTP, PLXND1, PMPCB, PNCK, PNPLA2, PNRC1, PODN, POGLUT3, POLR2C, POPDC2, PPDPFL, PPP1CB, PPP1R12A, PPP1R12B, PPP1R12C, PPP1R14A, PPP1R15A, PPP1R1A, PPP2R1A, PPP2R2B, PPP2R3B, PPP3CA, PRDX1, PRDX6, PRKAG2, PRKCB, PRKRA, PRNP, PROCR, PRPF40A, PRRX1, PRSS23, PSAP, PSMA2, PSMD2, PSMD7, PSME1, PSME2, PTGDS, PTGIS, PTP4A1, PTP4A3, PTPRA, PTTG1IP, PYGB, PYURF, QKI, R3HDM2, RAB4A, RAB5IF, RAB7A, RAC1, RACK1, RAD23A, RAMP1, RAMP2, RAP1A, RAP1B, RASL11A, RASL12, RBMS1, RBPJ, RBPMS2, REEP5, REXO2, RGCC, RGS2, RGS5, RHEB, RHOB, RIF1, RNASE4, RNASEH2C, RND3, RNF115, RNF181, RNF7, RNH1, ROMO1, ROR2, RORB, RPSA, RRAD, RRAGA, RRAS, RRBP1, RSL1D1, RTF1, RTL8A, RTL8C, RTN1, RTN4, S100A4, S100A6, SACK1D, SAP18, SAP30, SAT1, SBDS, SBSPON, SCAMP1, SCN1B, SCRG1, SCX, SDC4, SDCBP, SDHB, SDHC, SDHD, SELENOK, SELENOM, SELENOP, SELENOW, SENP6, SERTAD1, SETBP1, SF3B2, SF3B4, SFRP1, SGCA, SH3BGR, SH3GLB2, SIRAL2, SIX2, SKP1, SLC25A11, SLC25A3, SLC25A39, SLC25A4, SLC25A5, SLC39A1, SLC6A8, SLC7A2, SLMAP, SLPI, SMARCA5, SMARCD3, SMTN, SNAI2, SNAPC2, SNRNP25, SNRPN, SOCS3, SORBS2, SOX4, SPAG7, SPARC, SPEN, SPON2, SPRYD3, SPTBN1, SQSTM1, SRGN, SRPX, SRRM1, SRRM2, SSPN, SSR4, STAT3, STEAP4, STUB1, SUCLG1, SUPT16H, SYNE2, SYNGR2, SYNM, SYNPO, SYPL1, SYTL2, TACC1, TACC2, TAGLN, TAGLN2, TAOK3, TBX3, TDO2, TENT5B, TGFB1I1, THSD4, THY1, TIMM10, TIMMDC1, TIMP3, TIMP4, TIPARP, TLE5, TLN2, TM4SF1, TMA7, TMBIM4, TMED7, TMEM106C, TMEM109, TMEM14C, TMEM158, TMEM176A, TMEM176B, TMEM259, TMEM35A, TMEM47, TMEM54, TMOD1, TMSB10, TMSB4X, TMUB2, TNFRSF12A, TNFSF12, TNRC6A, TNRC6C, TNS2, TNXB, TOB1, TOB2, TOMM7, TP53INP2, TPD52L1, TPI1, TPM1, TPM2, TPT1, TRAPPC3, TRIM56, TRIP6, TRMT61A, TSC22D1, TSC22D3, TSEN34, TSLP, TSPAN18, TSPAN2, TSPAN7, TSSC4, TTC3, TUBA1A, TUBA1B, TUBB, TUBB2A, TUBB6, TUSC2, UAP1, UBA52, UBC, UBE2B, UBE2V2, UNC45A, UQCRC1, UQCRC2, UQCRFS1, USP12, USP53, USP8, UTRN, UXT, VCAM1, VDAC2, VDAC3, VEGFB, VIM, VMP1, VWA1, WBP2, WDR1, WEE1, WFDC1, WFDC2, WFS1, WLS, WSB1, XPO1, XRCC6, YBX3, YPEL5, YTHDC1, ZC3H13, ZEB2, ZFHX4, ZFP36, ZFP36L1, ZFP36L2, ZKSCAN1, ZNF444, ZSCAN18, ZYX

Column: 41467_2022_31950_MOESM15_ESM.xlsx-PC_DMED_DEGs-Unnamed_0
Caption: in CCSMC between normal male and ED patients according to the DEGs (Supplementary Data **12**)  Supplementary Dataset 12
Genes (754): A2M, AAMP, ABCC9, ACTB, ACTG1, ACTN1, ADAMTS1, ADAMTS4, ADAMTS5, ADAMTS9, ADGRA2, ADGRF5, ADISSP, ADRA2C, AEBP1, AGT, AHCY, AHI1, AHNAK, AHR, AK3, ALDH16A1, ALDH1A1, ALDOA, ANGPT1, ANGPT2, ANGPTL1, ANKRD29, ANO6, ANTXR2, ANXA1, ANXA2, ANXA4, APOBEC3C, APOD, APOE, APOLD1, AR, ARF1, ARF5, ARFGAP3, ARHGAP20, ARHGDIA, ARHGDIB, ARID5A, ARID5B, ARL6IP1, ARLN, ARPC1A, ARPC1B, ASAP1, ASAP2, ATF3, ATF4, ATF6, ATF7IP, ATP1A2, ATP1B3, ATP5F1B, ATP5F1E, ATP5ME, ATP5MJ, ATP5PO, ATP8B4, ATRAID, BATF3, BAZ2B, BCAM, BCL2, BCL6, BCL9L, BCLAF1, BECN1, BEX4, BGN, BORCS7, BTF3, BTG1, BTG2, BZW1, C11orf96, C1QTNF1, C1orf35, CA3, CACNA1C, CALR, CAMK2N1, CAPN2, CAPZB, CAV2, CAVIN2, CAVIN3, CBR3, CCDC124, CCDC3, CCDC71L, CCDC80, CCDC85B, CCL2, CCL26, CCL8, CCN1, CCN2, CCND1, CCNG1, CCNL1, CCPG1, CCT2, CCT5, CCT6A, CD151, CD164, CD248, CD59, CD74, CD9, CDC37L1, CDIPT, CDK4, CDKN1A, CDKN1C, CEBPB, CEBPD, CERS2, CFAP298, CFAP97, CFD, CH25H, CHD3, CHD4, CHMP1A, CHMP2B, CIRBP, CLIC4, CLK1, CLSTN2, CMBL, CNN1, CNN3, COL18A1, COL1A1, COL1A2, COL21A1, COL3A1, COL6A1, COL6A3, COLEC11, COPS8, COX7A1, COXFA4L2, CPM, CPT1A, CREBZF, CREG1, CREM, CRIM1, CRIP1, CRISPLD2, CRLF1, CRYAB, CSGALNACT1, CSNK2B, CSRNP1, CTDSP1, CTSC, CTSF, CTSK, CWF19L2, CYB5A, CYB5R3, CYBA, CYCS, CYP1B1, DAAM1, DACT1, DCXR, DDHD1, DDIT4, DDX21, DDX3X, DDX3Y, DDX5, DECR1, DENND2B, DEPP1, DES, DHRS3, DKK3, DLX6, DNAJB4, DNAJC1, DNAJC3, DUSP1, DUSP22, DYNLL1, DYNLT1, DYNLT3, EBF1, ECI1, ECRG4, EDIL3, EDNRA, EDNRB, EEF1B2, EEF2, EFHD1, EFNA1, EGFL6, EGR1, EHD2, EI24, EIF1, EIF1B, EIF4A1, EIF4EBP1, EIF4H, EMC4, EMP1, EMP3, ENPEP, EPAS1, EPB41L2, EPM2AIP1, EPN2, EPS8, ERAP2, ERCC1, ESAM, ESYT2, ETS2, F8, FABP4, FABP5, FAM114A1, FAM120AOS, FAM13A, FAM153A, FAM89A, FBLIM1, FBN1, FBXO17, FGD4, FHL1, FILIP1, FILIP1L, FN1, FOS, FOXO3, FOXP1, FOXS1, FRZB, FST, FYN, GABARAP, GADD45A, GADD45B, GAPDH, GAS6, GCC2, GEM, GET3, GGT5, GJA4, GLIPR2, GLTP, GNB2, GNB4, GNL1, GOLGA8B, GOLGB1, GPM6B, GPS2, GPX3, GSC, GSN, GUCY1A1, H1-2, H2AJ, H3-3B, H4C3, HAGH, HBB, HCFC1R1, HES4, HEXIM1, HIC1, HIF1A, HIGD1B, HIPK2, HLA-A, HLA-B, HLTF, HMCN2, HNRNPA0, HNRNPA2B1, HNRNPAB, HNRNPC, HNRNPF, HNRNPH3, HNRNPK, HPF1, HSDL2, HSF1, HSP90AA1, HSP90B1, HSPA8, HSPA9, HSPB6, HSPD1, HSPE1, ID2, ID3, IER2, IFI27L2, IFITM1, IFITM2, IFRD2, IGFBP2, IGFBP3, IGFBP4, IGFBP5, IGFBP6, IL32, IL34, IL6, IMPDH2, IQSEC1, IRF1, IRF2BPL, IRS2, ISCA1, ISG20, ISL1, ISLR, ISYNA1, ITGAV, ITGB1BP1, JADE1, JAG1, JUNB, JUND, KANK2, KCNE4, KCTD12, KDELR1, KHDRBS1, KIF5B, KIF5C, KIFAP3, KLF11, KLF2, KLF6, KLF9, KLHDC2, KPNA4, KRTCAP2, LAMA4, LAMB2, LAMC1, LAPTM4B, LAYN, LBH, LDHA, LENG8, LFNG, LGALS1, LGALSL, LHFPL6, LMNA, LMO3, LPP, LRP1, LRRC17, LRRFIP1, LSP1, LTAP1, LTBP4, LUM, LURAP1L, M6PR, MAF, MAFB, MAFF, MAFG, MAMDC2, MAML2, MANBAL, MAP1A, MAP1LC3A, MAP3K13, MAP4, MAPK1IP1L, MARCKS, MAST4, MAT2A, MCAM, MCC, MCL1, MDK, MED27, MEF2A, MEF2C, MFGE8, MGAT1, MICU1, MIEN1, MIF, MLF2, MLH3, MOCS2, MRGPRF, MRPL20, MRPL3, MRPL32, MRPL43, MRPL51, MRPL54, MT1A, MT1E, MT1F, MT1M, MT1X, MT2A, MTHFD2, MXRA7, MXRA8, MYC, MYH11, MYH9, MYL9, MYSM1, NAMPT, NAPA, NAPG, NBN, NCOA7, NDUFA1, NDUFA13, NDUFA3, NDUFA7, NDUFB1, NDUFB9, NDUFS2, NDUFV2, NES, NET1, NEURL1B, NEXN, NFE2L1, NFIB, NFIC, NFIL3, NFIX, NFKBIZ, NGF, NHERF2, NIBAN1, NID1, NMD3, NME4, NNMT, NOC3L, NOP10, NPC2, NPDC1, NPEPPS, NR1H2, NR2F2, NR4A1, NR4A2, NR4A3, NRGN, NSA2, NSMF, NT5DC2, NTHL1, NTRK2, NTRK3, NUDT4, NXN, OAF, OAT, ODC1, OLFML2B, OLFML3, OSMR, OSR1, OSR2, OTUB1, PABPC1, PALLD, PANK2, PBXIP1, PCBD1, PCBP2, PCSK1N, PCYOX1, PDE5A, PDE8B, PDGFRB, PDK4, PDLIM2, PDLIM3, PDLIM5, PEF1, PER1, PFDN5, PFN1, PGF, PHB2, PHGDH, PHLDA1, PHLDB1, PHYKPL, PI15, PIGP, PIK3R1, PIP4P2, PITPNB, PITPNC1, PLA2G5, PLAC9, PLN, PLOD2, PLPP3, PLXND1, PMEPA1, PNO1, PNPLA2, PNRC1, PPDPF, PPHLN1, PPP1CA, PPP1R12A, PPP1R12B, PQBP1, PRELID1, PRELP, PRP4K, PRPH, PRRT2, PRRX1, PRSS23, PRXL2C, PSMA2, PSMB6, PSMC4, PSMD7, PSMD8, PTGDS, PTGER3, PTK2, PTMA, PTP4A3, PTRH2, R3HDM2, RAB21, RAB5IF, RABGGTB, RAMP2, RAN, RANGRF, RASD1, RASL11A, RBBP6, RBM8A, RBMS1, RBPMS, RCAN2, RECQL, RELL1, REM1, RER1, RERGL, RESF1, RFLNB, RGCC, RGS10, RGS16, RGS5, RHEB, RHOB, RHOC, RHOQ, RMP64, RNASE4, RND3, RNH1, ROCK1, RPF2, RRAD, RSL24D1, RSRP1, RTN3, RUNX1, S100A10, S100A11, S100A13, S100A4, S100A6, SAMHD1, SAP30BP, SASH1, SAT1, SBDS, SCAMP4, SCAND1, SCN1B, SDC2, SDHD, SEC11A, SEMA5A, SERF2, SERINC3, SERPINF1, SERPINI1, SERTAD1, SESN3, SF3B1, SH3BP5, SIRAL2, SIVA1, SLC25A3, SLC25A4, SLC2A3, SLC33A1, SLC38A2, SLC39A14, SLC4A7, SLCO1C1, SLIT3, SLMAP, SMAD5, SMCHD1, SMIM26, SMIM3, SMOC1, SMTN, SNCG, SNRPB, SOCS3, SOD2, SOD3, SOX4, SPARCL1, SPRY2, SPTBN1, SPTSSA, SREK1, SRGN, SRP72, SRRM1, SSB, SSPN, SSR3, SSR4, ST6GALNAC6, STAT3, STOM, STXBP3, SULF2, SYNCRIP, SYNE2, SYNPO2, SYPL1, SYTL2, TAGLN2, TAOK3, TBC1D5, TBX2, TCIM, TEAD3, TERF2IP, TFAM, THY1, TIMM10, TIMP2, TIMP3, TIPARP, TJP1, TM4SF1, TM9SF3, TMA16, TMA7, TMBIM4, TMEM115, TMEM165, TMEM176A, TMEM242, TMEM38B, TMF1, TMSB10, TMSB4X, TMX2, TNFRSF12A, TNFRSF1A, TNRC6C, TNS2, TNXB, TOMM40, TPGS1, TPI1, TRIB2, TRIM28, TRIP12, TRMT10C, TRMT61A, TSC22D3, TSPAN12, TSPAN3, TTC3, TTYH1, TUBA1A, TUBA1B, TUBB, UBE2A, UBE2D1, UBE2D2, UBE2D3, UBR2, UBXN4, UFC1, UGCG, UQCRC1, UQCRC2, VAMP5, VAPA, VDAC2, VGLL3, VIM, VMP1, VPS72, WASL, WBP2, WBP4, WNK1, WNT6, XRN2, YBX3, ZBED6, ZBTB38, ZC2HC1A, ZC3H6, ZDHHC14, ZEB2, ZFAND5, ZFHX4, ZFP36, ZFP36L1, ZFP36L2, ZNF24, ZNF511, ZNF644, ZNRD2

Column: 41467_2022_31950_MOESM16_ESM.csv--Unnamed_0
Caption: and 662 DEGs were identified in each EC subcluster (Fig. 5b and Supplementary Data **13**)  Supplementary Dataset 13
Genes (1575): A2M, AAK1, ABCA1, ABCA10, ABCA6, ABCA8, ABCA9, ABCB1, ABCB11, ABCC9, ABCG2, ABHD14A, ABHD6, ABI3BP, ACACB, ACE, ACKR1, ACKR4, ACTA2, ACTN4, ACTR3, ACVRL1, ADAM15, ADAM33, ADAMTS1, ADAMTS6, ADCY3, ADCY4, ADD1, ADD3, ADGRA2, ADGRF5, ADGRG6, ADGRL4, ADH1C, ADH5, ADI1, ADIPOR2, ADIRF, ADM, ADM5, ADRA2C, AEBP1, AFAP1L2, AFDN, AFF1, AGPAT1, AGRN, AHCYL1, AHNAK, AHNAK2, AIDA, AIF1L, AKAP12, AKAP13, AKR1B1, AKR1C2, ALDH1A1, ALDH1A2, ALDH2, ALKAL2, AMD1, ANG, ANGPT1, ANK1, ANK2, ANKLE2, ANKRD28, ANKRD29, ANKRD35, ANO6, ANPEP, ANTXR1, ANTXR2, ANXA2, ANXA3, ANXA4, ANXA5, ANXA6, AOPEP, AOX1, APBB2, APLP2, APOC1, APOD, APOE, APOL3, APOLD1, APP, AQP1, AQP11, AR, ARHGAP10, ARHGAP17, ARHGAP20, ARHGAP21, ARHGAP24, ARHGAP29, ARHGAP4, ARHGAP6, ARHGDIB, ARHGEF12, ARHGEF15, ARHGEF2, ARHGEF40, ARL15, ARL2BP, ARL4A, ARL6IP5, ARPC5, ASAH1, ASAP1, ASS1, ATF3, ATL2, ATOSA, ATP13A3, ATP1A1, ATP1B1, ATP2A2, ATP2A3, ATP2B1, ATP5MC3, ATP8A1, ATRX, AXL, AZIN1, B2M, B3GALNT1, B3GNT2, BAG2, BAG5, BASP1, BAZ2B, BBX, BCAM, BCAR1, BCL2, BCL6, BDH2, BDP1, BEX3, BGN, BHLHE40, BHLHE41, BICC1, BIN1, BLOC1S1, BLVRB, BMP4, BMP5, BMX, BNIP3L, BOC, BPTF, BRD10, BSG, BST2, BTBD7, BTG1, BTG2, BTNL9, C11orf96, C12orf57, C12orf75, C16orf89, C17orf58, C19orf33, C1QTNF7, C1R, C1S, C1orf115, C1orf21, C1orf54, C3, C7, C8orf33, CAB39L, CALD1, CALM1, CALU, CAMK1D, CAMK2N1, CAP2, CAPG, CAPZA2, CARD16, CARHSP1, CAST, CAT, CAV1, CAVIN1, CAVIN2, CAVIN3, CBR1, CBX6, CCDC107, CCDC186, CCDC3, CCDC68, CCDC69, CCDC8, CCDC80, CCDC88C, CCL14, CCL23, CCM2L, CCN1, CCN2, CCN5, CCND1, CCND2, CCNG2, CCNI, CCNL2, CCNY, CD14, CD151, CD248, CD276, CD2AP, CD302, CD320, CD34, CD44, CD46, CD58, CD63, CD74, CD81, CD9, CD93, CD99, CDA, CDC37, CDC42, CDC42BPA, CDC42BPB, CDC42EP3, CDC42EP4, CDC50A, CDH11, CDH13, CDH5, CDIP1, CDK17, CDK2AP1, CDKN1A, CDKN2C, CEBPA, CEBPB, CEBPD, CELF2, CEMIP2, CENPC, CEP126, CEP85L, CERCAM, CFAP36, CFD, CFH, CFLAR, CGNL1, CHD3, CHPF, CHPT1, CHRDL1, CHST1, CIC, CILP, CITED4, CKB, CKS1B, CLDN10, CLDN5, CLEC14A, CLEC2B, CLEC3B, CLIC4, CLIC5, CLMN, CLMP, CLU, CMKLR1, CMTM3, CMYA5, CNDP2, CNN1, CNOT12, CNOT6L, CNTFR, CNTN1, COBLL1, COL12A1, COL14A1, COL15A1, COL16A1, COL18A1, COL1A1, COL1A2, COL21A1, COL3A1, COL4A1, COL4A2, COL5A1, COL5A2, COL5A3, COL6A1, COL6A2, COL6A3, COL8A1, COLEC12, COMP, COPZ2, COTL1, COX17, COX5A, CPAMD8, CPE, CPED1, CPNE2, CPNE8, CPQ, CPVL, CPXM2, CRABP2, CRIM1, CRIP1, CRIP2, CRISPLD2, CRK, CRLF1, CRTAC1, CRYAB, CRYBG3, CSNK1A1, CSNK1G3, CSPP1, CSRNP1, CSRP1, CST3, CSTB, CTDSPL, CTHRC1, CTNNAL1, CTNNB1, CTSB, CTSC, CTSD, CTSF, CTSH, CTSK, CTTNBP2NL, CX3CL1, CXCL12, CXCL14, CXCL2, CYB561, CYBA, CYBRD1, CYGB, CYP1B1, CYP20A1, CYP27A1, CYYR1, DAAM1, DACH1, DAP, DBI, DCLK1, DCN, DDAH2, DDIT3, DDIT4, DDR2, DDX21, DDX60L, DENND11, DENND2B, DEPP1, DEPTOR, DES, DGKE, DGLUCY, DHRS3, DIAPH2, DICER1, DIO2, DIPK1B, DIPK2B, DIXDC1, DKK3, DLL4, DLX5, DNASE1L3, DNM1, DOCK1, DOCK6, DOCK9, DPT, DPYSL2, DSE, DSP, DST, DSTN, DUSP1, DUSP23, DUSP6, DYNC1H1, DYNC1LI2, DYNLL1, DZIP1, EBF1, ECE1, ECHDC2, ECM1, ECM2, ECRG4, EDN1, EDNRA, EEA1, EEF1B2, EEF2, EEF2K, EFCAB14, EFEMP1, EFEMP2, EFHD1, EFNB2, EGFL7, EGFR, EGLN1, EGLN3, EGR1, EHD4, EIF2AK2, EIF2AK4, EIF4G2, ELANE, ELF1, ELK3, ELL2, ELMO1, ELN, EMCN, EMILIN1, EMP2, EMP3, EN1, ENAH, ENG, ENO1, ENO2, ENPP2, ENPP4, EPAS1, EPB41L2, EPHA3, EPHA4, EPHX1, EPS8, ERC1, ERC2, ERLEC1, ETS1, ETS2, EXOC6B, EYA1, F10, F11R, F8, FABP4, FABP5, FAM107A, FAM110B, FAM110D, FAM114A1, FAM124B, FAM13C, FAM167B, FAM89A, FAP, FAXDC2, FBL, FBLIM1, FBLN1, FBLN2, FBLN5, FBN1, FBXO10, FBXO17, FEZ1, FEZ2, FGD5, FGF10, FGF18, FGF2, FGF21, FGF7, FGFR1, FGL2, FHL1, FIBIN, FILIP1, FILIP1L, FKBP10, FKBP8, FKBP9, FLCN, FLII, FLNA, FLNC, FLRT2, FLYWCH2, FMNL3, FMO2, FMOD, FN1, FNBP1, FNBP1L, FNBP4, FNDC3B, FNIP2, FOS, FOSB, FOXC1, FOXC2, FOXF2, FOXN3, FRMD4A, FRMD4B, FRMD6, FRY, FRYL, FRZB, FST, FSTL1, FSTL3, FTH1, FTL, FUT8, FXYD1, FXYD5, FXYD6, FZD4, FZD6, FZD7, G0S2, GABARAP, GABARAPL1, GADD45A, GADD45B, GALNT1, GAMT, GARRE1, GAS1, GAS6, GAS7, GASK1B, GCC2, GCHFR, GDF10, GFOD1, GFRA1, GGT5, GHR, GIMAP1, GIMAP4, GIMAP7, GIMAP8, GIPC2, GJA4, GJA5, GK5, GLG1, GLIPR1, GLIPR2, GLT8D2, GLUD1, GLUL, GNAI2, GNAQ, GNAS, GNB1, GNB2, GNG11, GNPDA1, GOLGA2, GOLIM4, GOLM2, GON4L, GPC4, GPC6, GPIHBP1, GPM6A, GPM6B, GPNMB, GPRC5B, GPRC5C, GPRIN3, GPX3, GPX4, GRAMD2B, GREB1L, GSN, GSTM3, GSTM5, GUCY1A1, GUCY1B1, GUK1, GXYLT2, GYPC, H2AJ, H4C3, HACE1, HAPLN3, HBA2, HBB, HBEGF, HCFC1R1, HDLBP, HEBP1, HEBP2, HEG1, HERC2, HERPUD1, HES1, HES4, HEXIM1, HEY1, HEY2, HHEX, HIC1, HIF3A, HIGD1A, HIP1, HIP1R, HIPK2, HLA-A, HLA-B, HLA-C, HLA-DMA, HLA-DMB, HLA-DOA, HLA-DPA1, HLA-DPB1, HLA-DQA1, HLA-DQA2, HLA-DQB1, HLA-DRA, HLA-DRB1, HLA-DRB5, HLA-E, HMCN2, HMGN2, HMGN3, HNMT, HNRNPU, HOXA10, HOXA13, HOXD11, HOXD9, HPCAL1, HRCT1, HSD11B1, HSD17B12, HSD17B14, HSPA12B, HSPA2, HSPA5, HSPB1, HSPB2, HSPB6, HSPG2, HTRA1, HTRA3, HYAL2, IAH1, ICAM2, ID1, ID2, ID3, ID4, IER3, IER5L, IFI27, IFI27L2, IFI44L, IFI6, IFIT3, IFNAR1, IGF1, IGF2, IGFBP2, IGFBP3, IGFBP4, IGFBP5, IGFBP6, IL11RA, IL17D, IL17RC, IL1R1, IL32, IL3RA, IL6ST, INAFM1, INHBB, INKA1, INMT, INO80C, INPP5K, INSR, INTS6, IQCK, IQGAP1, IRF1, IRF6, IRF9, IRS1, IRS2, IRX3, ISG15, ISL1, ISLR, ISYNA1, ITGA1, ITGA10, ITGA2, ITGA3, ITGA5, ITGA6, ITGB1, ITGB5, ITGBL1, ITM2A, ITM2C, ITPR2, ITPRID2, ITSN2, JAG1, JAG2, JAM2, JAZF1, JCAD, JDP2, JUN, JUNB, KANK2, KANK3, KAZALD1, KCNE4, KCNJ12, KCNJ2, KCNN3, KCNN4, KCNT2, KCTD12, KDR, KHDRBS3, KIAA0930, KIAA1671, KIDINS220, KIF13B, KIF2A, KIT, KITLG, KLC1, KLF13, KLF2, KLF3, KLF4, KLF6, KLHL5, KLK10, KMT2A, KMT2C, KNOP1, KRT10, L1CAM, LAMA2, LAMB1, LAMB2, LAMC1, LAMP1, LAP3, LAPTM4A, LAPTM5, LARP6, LBR, LCN6, LDLR, LEPR, LEPROTL1, LGALS1, LGALS3, LGALS3BP, LGALS9, LGI4, LGMN, LIFR, LIMA1, LIMCH1, LIMS1, LIMS2, LITAF, LMCD1, LMO2, LMO3, LMOD1, LOX, LOXL1, LPAR1, LPCAT2, LPP, LRATD1, LRIG1, LRP1, LRP10, LRP3, LRP6, LRPAP1, LRRC32, LRRC8A, LRRC8C, LRRFIP1, LRRN4CL, LSM7, LSP1, LSR, LTBP1, LTBP2, LTBP3, LTBP4, LTC4S, LUM, LUZP1, MAF, MAFB, MAGED2, MAML1, MAML2, MAN1A1, MAP1A, MAP1B, MAP3K11, MAP4, MAP4K3, MAP7D1, MAP9, MAPK10, MAPK3, MAPRE2, MARCKSL1, MAST4, MATN2, MCL1, MCTP1, MDFIC, MDK, MECOM, MEF2A, MEF2C, MEIS2, MEOX1, MET, MFAP2, MFAP4, MFAP5, MFGE8, MGAT1, MGLL, MGP, MGST1, MGST2, MIB1, MIDN, MINDY4, MITF, MLEC, MLLT3, MME, MMP14, MMP15, MMP2, MMP21, MMP28, MMRN1, MMRN2, MOB2, MPHOSPH8, MPZL1, MRC2, MRGPRF, MRPL33, MRPS6, MRTFB, MSI2, MSL3, MSN, MSRB3, MSX1, MT-ND2, MT1E, MT1M, MT2A, MTCH1, MTDH, MTURN, MTUS1, MX1, MXRA5, MXRA7, MXRA8, MYADM, MYCBP2, MYCT1, MYH11, MYH9, MYL12A, MYL12B, MYL9, MYLIP, MYLK, MYO1C, MYO5A, MYO5C, MYO6, MYOC, MYOF, NAV1, NBL1, NCK1, NCKAP1, NDFIP1, NDN, NDRG2, NDUFA13, NDUFS4, NEBL, NEDD9, NEGR1, NENF, NES, NET1, NEXN, NFAT5, NFIB, NFIC, NFIX, NFYB, NHERF2, NHSL2, NIBAN1, NICOL1, NIN, NKTR, NNMT, NOP53, NOS1AP, NOSTRIN, NOTCH2, NOTCH3, NOTCH4, NOVA1, NPC2, NPDC1, NPEPPS, NPNT, NPTN, NPTXR, NR2F1, NR2F2, NR3C1, NR4A1, NR4A2, NR5A2, NRGN, NRN1, NRP1, NRP2, NSG1, NT5C, NTRK2, NUDT14, NUDT4, NUMBL, NUPR1, NXN, OAF, OAT, OAZ1, OBI1, OCIAD2, ODF2L, OGN, OLFM1, OLFML1, OLFML2B, OLFML3, OMD, OPTN, ORAI1, OSBPL1A, OSR1, OSR2, OTULINL, P4HA2, P4HB, PAK2, PALLD, PALMD, PAPPA, PAPSS2, PARD6G, PARP14, PARP9, PAWR, PCDH1, PCDH18, PCDH9, PCMTD1, PCNX1, PCOLCE, PCOLCE2, PCSK5, PCSK7, PCYOX1, PDCD4, PDCD6IP, PDE1A, PDE4DIP, PDE5A, PDGFB, PDGFD, PDGFRA, PDGFRB, PDGFRL, PDIA5, PDK4, PDLIM1, PDLIM2, PDLIM5, PDZD2, PDZRN4, PEBP1, PECAM1, PELI1, PERP, PGF, PGM1, PGRMC2, PHACTR4, PHGDH, PHLDA3, PHLDB1, PI16, PID1, PIK3C2B, PIK3IP1, PIK3R1, PIK3R3, PIM3, PKDCC, PKIG, PKN2, PKN3, PKP4, PLA2G2A, PLA2G5, PLAAT3, PLAC9, PLAT, PLBD1, PLCB1, PLCB4, PLCG2, PLEKHA5, PLEKHH2, PLEKHO1, PLK2, PLLP, PLP2, PLPP1, PLPP2, PLPP3, PLS3, PLSCR4, PLTP, PLVAP, PLXDC1, PLXDC2, PMEPA1, PMM1, PMP22, PMVK, PNP, PODN, PODXL, POGLUT3, POSTN, PPA1, PPDPFL, PPFIBP1, PPIB, PPL, PPP1R14A, PPP1R14B, PPP2R2A, PRCP, PRDM16, PRDX6, PRELP, PREX1, PRKAA1, PRKX, PRMT1, PRNP, PRRC2C, PRRX1, PRRX2, PRSS23, PRXL2A, PRXL2C, PSAP, PSIP1, PSORS1C1, PTEN, PTGDS, PTGER4, PTGES, PTGFRN, PTGS2, PTHLH, PTK2, PTMA, PTMS, PTN, PTOV1, PTP4A2, PTP4A3, PTPN12, PTPN13, PTPN14, PTPRA, PTPRB, PTPRG, PTPRM, PTPRS, PTTG1IP, PYCR2, RAB11A, RAB11B, RAB2A, RAB31, RAB34, RAB38, RAB3IL1, RAC1, RAD21, RAD50, RAI2, RALB, RAMP2, RAMP3, RAP2A, RAPGEF1, RAPGEF2, RAPGEF3, RAPGEF5, RARRES1, RARRES2, RASA4, RASD1, RASGRF2, RASL12, RASSF9, RBFOX2, RBM17, RBM22, RBM38, RBMS1, RBP1, RBP7, RCAN2, RCN3, RECK, RESF1, REST, REV3L, RFTN1, RGCC, RGS10, RGS16, RGS3, RGS5, RHOA, RHOB, RHOBTB3, RHOC, RHOQ, RHOU, RNASE1, RNASE4, RND3, RNF125, RNF144B, RNF19A, RNF213, RNF24, RNH1, ROCK1, RPGR, RPL10, RPL10A, RPL12, RPL13, RPL26, RPL29, RPL3, RPL32, RPL34, RPL36A, RPL5, RPL7, RPL7A, RPL8, RPLP0, RPLP1, RPS10, RPS12, RPS17, RPS18, RPS19, RPS2, RPS23, RPS24, RPS28, RPS3, RPS3A, RPS4X, RPS5, RPS6, RPS6KA5, RPS7, RPS8, RPS9, RRAS, RSAD2, RSPO1, RTL8C, RTN4, RUFY3, RUNDC3B, S100A10, S100A11, S100A13, S100A4, S100A6, S1PR1, S1PR3, SAMHD1, SASH1, SAT1, SAV1, SCARA3, SCARA5, SCD5, SCN11A, SCN1B, SCPEP1, SDC2, SDCBP, SDF4, SEC11C, SEC14L1, SEC14L2, SEC31A, SELENOM, SELENON, SELENOP, SELENOW, SELP, SEMA3G, SENP7, SEPTIN1, SEPTIN6, SEPTIN7, SEPTIN9, SERPINB1, SERPINB6, SERPINE2, SERPINF1, SERPING1, SERTAD1, SESTD1, SETBP1, SF3B1, SF3B2, SFRP1, SFRP2, SFRP4, SGCB, SGCE, SGIP1, SH3BGRL3, SH3BP4, SH3D19, SH3GLB1, SH3KBP1, SHC1, SHE, SHOC2, SHROOM4, SIRAL2, SIX1, SKIL, SKP1, SLC12A2, SLC16A14, SLC25A37, SLC2A1, SLC2A3, SLC39A10, SLC39A6, SLC3A2, SLC48A1, SLC60A1, SLC8A1, SLCO2A1, SLCO2B1, SLFN5, SLIT2, SLIT3, SLITRK4, SLK, SLPI, SMAD1, SMARCA2, SMARCA5, SMC4, SMCHD1, SMIM10, SMOC1, SNCA, SNCG, SNRK, SNTB2, SNX21, SNX6, SNX9, SOBP, SOCS1, SOD2, SOD3, SORBS2, SORT1, SOS1, SOX13, SOX17, SOX18, SOX4, SP100, SPAG9, SPARC, SPARCL1, SPATA6, SPATS2L, SPECC1, SPEN, SPHK1, SPINT2, SPOCK1, SPON2, SPRY1, SPRY2, SPTAN1, SQSTM1, SRGN, SRP14, SRPX, SRRM1, SRRM2, SSC5D, SSPN, SSR2, SSTR1, ST3GAL4, ST6GAL1, ST8SIA6, STAB1, STARD9, STC1, STING1, STK24, STK38L, STMN1, STOM, STXBP6, SULF1, SULF2, SULT1A1, SUN1, SUN2, SVEP1, SWAP70, SYNE1, SYNE2, SYNGR1, SYNGR2, SYNJ2, SYNPO2, SYT1, SYT11, TACC1, TACR1, TAGLN, TAGLN2, TAOK2, TAX1BP1, TBC1D1, TBX1, TBX2, TBX3, TCEA1, TCF4, TCF7L2, TCIM, TCN2, TECPR1, TEK, TENT5A, TES, TESC, TFF3, TFPI, TGFB1I1, TGM2, TGOLN2, THBD, THBS1, THBS2, THRA, THSD4, THSD7A, THY1, TIE1, TIMP1, TIMP2, TIMP3, TJP1, TJP2, TLE5, TLL1, TLN1, TLN2, TM4SF1, TM4SF18, TM6SF1, TMC3, TMED3, TMEM100, TMEM120A, TMEM176A, TMEM176B, TMEM178A, TMEM273, TMEM45A, TMEM47, TMEM88, TMEM98, TMOD1, TMOD3, TMSB10, TMSB4X, TMTC1, TMX4, TNFAIP2, TNFAIP3, TNFAIP6, TNFRSF1B, TNFSF10, TNNT3, TNS1, TNXB, TOX2, TP53I11, TPD52L1, TPM1, TPM2, TPPP3, TPST1, TPT1, TRIM47, TRIO, TRPS1, TSC22D1, TSC22D3, TSHZ2, TSKU, TSPAN13, TSPAN18, TSPAN2, TSPAN5, TSPAN8, TTC3, TTLL7, TUBA1A, TUBA1C, TUBA4A, TWIST1, TWIST2, TXNIP, UACA, UAP1, UBE2B, UBE2G2, UBE2H, UCHL1, UGP2, ULK1, USHBP1, USP34, USP48, USP53, USP54, UTRN, VAMP5, VASH1, VASN, VCAN, VCL, VEGFB, VEGFC, VGLL3, VIT, VMP1, VPS13C, VPS13D, VPS4B, VSIR, VWA1, VWF, WASF2, WASHC3, WDFY3, WFS1, WLS, WNK1, WNT4, WWC2, WWTR1, XAF1, XG, XPR1, YWHAH, YWHAQ, ZBTB38, ZC2HC1A, ZC3HAV1, ZCCHC24, ZDHHC20, ZEB1, ZEB2, ZFHX3, ZFHX4, ZFP36, ZFP36L1, ZFP36L2, ZFYVE21, ZNF106, ZNF358, ZNF385D, ZNF503, ZNF703, ZNF704
